Source: Rummagene, which extracts columns of genes from supplementary tables. Genes are given as human symbols even where the study used another organism, and not in the table's order.

Genes (19): ATP7B LIAS DBT LIPT2 NFE2L2 LIPT1 PDHB ATP7A DLD SLC31A1 PDHA1 GCSH FDX1 DLAT MTF1 GLS CDKN2A DLST NLRP3
Column: jcav14p1499s1.pdf-0-cuproptosis-related_gene
Caption: Supplementary tables  Click here for additional data file

Paper: PMC10266248
